Gene lists read by software from the paper's tables and supplementary files (Rummagene). Names were converted to human gene symbols, whatever the organism studied; row order is not kept.

Genes (24): ADA AIRE AK2 ATM CFTR CSF2RA CYBA CYBB ELANE G6PC3 GATA2 HAX1 IL10RA IL2RG JAK3 MYD88 NCF1 NCF2 NHEJ1 RAG1 RAG2 SBDS TOP2B WAS
Column: fimmu-13-1024935.pdf-2-Gene

Paper: PMC9713844
